Paper: PMC12590040
Gene lists read by software from the paper's tables and supplementary files (Rummagene). Names were converted to human gene symbols, whatever the organism studied; row order is not kept.

Column: mmc3.xlsx-Supplementary_Data_S1-Supplementary_Data_S1_The_differentially_expressed_genes_in_U87_cell_line_after_PPF_treatment
Genes (1279): PCDH9, FOS, RASA2, N4BP2, S100A5, SPRY3, ABCC4, ULBP1, CDH3, ZNF37A, NPM2, ZEB2, ADAMTS10, CIB2, HEATR4, MBIP, AK1, GAD1, DISP3, DEPTOR, SIRPB1, NBEA, DNAH1, CXCR4, ADAM11, NLGN3, SLC2A5, TECPR2, XDH, PRAG1, SEMA4B, TNS2, SLC4A3, BIK, ATP2A1, ARSI, GPR35, SCG5, MEIS3, ZNF594, GPR146, INHBA, ARHGAP8, STRC, SCUBE1, CEBPA, FTCD, MUC16, ATOH8, ARL5B, ARC, SNX33, ERFE, COMP, ATP8B2, TXNDC17, ADAMTS7, PLA2G4D, MEGF9, DNAI1, DNM3, RARRES2, ZNF497, FBXO27, CEP135, CHST6, BMP6, CACNA2D2, FEM1C, TMPRSS6, FRY, CELF4, VSIG10L, SPMIP8, ANXA2, WNT2B, REEP6, ADAMTSL5, KAT14, PINK1, ZNF395, GRIN2C, S100A10, INSIG2, IL32, USH1G, SLC75A1, MYCBPAP, CROCC2, FAR2, PRSS53, IL1A, MAPK8IP1, WNK2, PTPRN, GPR173, RNF157, HSPA12B, PIAS2, BTBD19, IL6R, P4HA2, ADHFE1, ITGA7, TLCD2, NECAB2, LNPK, RIOK3, SCNN1D, MDGA1, SLC16A6, CNFN, ACRBP, CYS1, MAGIX, BNIP3L, GRK4, VDAC2, TPD52, RINT1, FAAH, RPS6KL1, TP53, PDK3, GADD45B, CT45A10, MC1R, TMOD2, MNMIP1, SERPINA1, ZFP41, TUFT1, KLK1, FOSL1, DNAAF3, AMPD3, CCN5, TOM1, ABHD17C, CASZ1, LCNL1, MMP28, IL18R1, EFR3B, CD99L2, SAXO4, DUSP6, IGFN1, FAM222A, GNB1L, PBDC1, SLC44A3, TJP3, PLAUR, TMEM158, KLHL31, PRDM12, GBE1, UCHL3, HILPDA, ADRB2, ZNF514, HID1, OSBPL6, ADGRG5, RARA, CARNS1, RIPOR3, GSDMB, NOD2, ANGPTL3, DNAJB13, HCAR3, LGI4, ISG15, RASD2, GRK7, MTUS2, ATP6V1B2, LEMD1, SNPH, OGA, RSRP1, ERRFI1, CIB1, ATP8A1, TNXB, PTTG1IP, MATN2, ADM, DUS3L, ARTN, UBE2V1, FAM13A, PTH1R, POU3F2, MLKL, ATP2A3, RNF144A, SLC1A4, SLC25A27, PRSS8, GYG2, IPO13, MCL1, SLC36A1, KIFC2, KCNIP3, RASSF5, SMTN, WDR45B, DZANK1, CDCP1, IGSF9B, ZNF358, GRAMD4, BRICD5, SLC38A3, ABCB6, GNG7, FMNL3, HAPLN2, PALMD, NALF1, RNF39, MRPL39, CCNL1, GNRHR, CAMK2A, FBLN5, AMY2B, LDHA, CENPC, APLN, PNPLA7, TM4SF1, IGFALS, SESN3, TTPA, INKA2, PCDH1, DISP1, NPAS1, C1GALT1, HYKK, HCN3, SLC2A6, GSTA4, TP53I11, CREB3L1, ZNF296, ALDH1A2, GRPEL1, SLC26A9, RELT, LGALS1, NYAP1, RALGPS1, OMG, NDRG2, HK2, ZNF862, MBOAT2, DCST1, AZI2, FGFBP1, KCTD9, FTL, CFAP54, PCDHGA12, TGM2, CACNA1C, MAP7D2, FGD6, EBI3, C11orf71, BEND6, SRCIN1, TIMP4, GJA3, RBPJ, NEURL3, CLEC2B, GNAO1, CACNG4, GAL3ST4, HEY1, ZDHHC11, CXCL8, SLC37A2, LMAN1, ZNF132, CPED1, SCN4A, TMC4, FOXN1, KRCC1, TST, SACK1A, RNF183, CCDC9B, DUSP1, TNFSF14, ASRGL1, ST6GAL1, TCEANC, TMPRSS3, NTN3, QPRT, PPP1R3F, ANXA10, IL7R, PPFIA4, HAS3, USP53, TM4SF4, GLTPD2, CYB561A3, ARID3A, ERVV-2, HEATR5A, CSRP2, PPDPFL, PKP2, MRPS6, ZNF511, C21orf58, LZTS3, ARRDC3, COXFA4L2, ODC1, ALPI, DGKQ, EFHD1, MORN3, HERC3, KCNK7, RASD1, RTN2, CARF, PGF, STC2, TMEM221, DPYSL4, DLG2, KLF17, CASD1, MPV17L2, MIMS1, STX1B, SPTLC3, AP3S1, C17orf67, PIM1, AKAP5, RNF224, PAIP2B, FBXO17, PLPP6, ISYNA1, KIAA0513, IGFBP3, RPA4, UBC, LDB3, KLRG2, CHMP4C, NCF2, CCL2, BTN2A2, SLC25A41, BHLHE40, ATOH7, EXOC3L4, FOXN4, CNPY4, CARMIL3, RAB11FIP4, NOCT, AKR1C3, CEACAM19, CHRNA4, FA2H, LYG1, EIF4E3, PLPPR3, GLIPR1, MYCL, AJAP1, LRRC7, RND3, RNF32, SH3GL1, ZBTB43, PLOD2, RAB20, SLC23A1, IL17REL, FUT2, YBX2, SULT2B1, SEMA3D, MED10, TNN, VPS37D, TBC1D10C, OLFML2A, CYP27B1, ZFHX4, SLC25A36, ACTR3C, PRELP, CADM1, SLX9, TBX3, PCNX2, PEAK3, SERPINB3, MMP11, SLC33A2, PAQR6, MYLK4, BPNT2, BZW1, PELI3, ZMYND8, PPFIBP1, MYH14, CACNA1F, CCT6B, BAMBI, BIN3, FAM162A, CHRD, LUZP2, RASAL1, MT1E, MIF, IER3, NRGN, PCDHB11, ADPRHL1, INHA, MT2A, AOC3, SYNC, SHB, SLC26A2, IL1R1, FOXL2, SNX29, EN2, LYPD5, CYP26A1, CSDC2, SLC6A8, EPN3, KCNH5, ASPG, LIF, CAPS, PALM3, PARD3B, GPR162, COL8A2, S100A3, NDRG1, PKP3, PIK3R3, C5, ARLN, PDK1, C1orf52, SLC25A35, ALDOC, CFAP74, ANXA3, PTPN2, IFT27, CYSRT1, TRAPPC5, NRG4, TPD52L2, PRRT2, LRRC8C, ITPR1, SPRY1, SPSB2, PTCH2, MTHFS, SPINK1, GALNT5, KHK, MEOX1, VLDLR, DOCK4, MYORG, CELSR2, DIPK2A, GALNT10, PLS3, CNGB1, GLP2R, CRABP2, CETP, PLA2R1, PJVK, ATP1A3, ENPP1, TMC8, SMYD2, AP3B2, RABL2B, TREM1, CALML6, POU3F1, L3MBTL3, NATD1, ITGB2, CXCL2, POU6F1, PROCA1, EDA, IL2RG, DLX3, KLF10, PNCK, ADCY5, OTUD7A, ARMC12, H2BC5, POLE4, LRRC39, QSOX1, SLC2A1, FABP3, ARVCF, ACAP3, LRRC56, JUNB, RELL2, SLC12A2, PLXDC1, GPR4, HMGN2, PPIF, HOGA1, TIMP3, NPHS1, PPIC, TMSB10, ISG20, COX6B2, CORO6, AP4S1, CCDC136, MRAS, TRMT9B, PRELID2, SYNGR1, NOG, TINCR, ASAP3, TPI1, RASSF4, TAGLN, CRYGS, PTGS1, IL1RAP, ALOX12B, BCDIN3D, IL1B, CFAP157, TVP23A, RORA, BCAN, CDH17, TRIT1, TMEM151A, NECTIN1, KLF15, MPZL2, CACNA1G, SEMA4A, VGLL3, LAMTOR5, UBA6, TLN2, PLXNA2, RBM3, MAPK13, C20orf204, BICDL1, BIRC7, FLCN, WFDC3, KCNH3, AGFG2, MT1F, FN1, PLCD4, DLX4, FAM171B, ANLN, CRB2, ARG2, NACAD, MXI1, SERPINB4, ODAD1, ERO1A, ACER2, RHOB, SH3BGRL2, AQP1, EGR1, SLC4A11, PITRM1, ZNF32, TCEAL3, GPR137C, CCDC92, GPI, LOXL2, CYP4V2, RASGEF1C, PAXBP1, CCDC85B, TUBA1A, EID2, ONECUT3, PLEKHB1, POTEI, ACKR4, STK17A, DDX41, C7orf57, LRRC45, SLC25A4, IGFBP1, ETS2, SSC5D, TMC5, ST6GALNAC2, SEMA6D, GRB10, RABL2A, DAPK3, WNT11, CSRNP1, NMRK1, CBS, CNTNAP3, TAF9B, CFAP57, WDR31, ASPNAT, BHLHA15, CD177, VPS9D1, RNF103-CHMP3, MXD1, PEX3, CNOT8, H2AC6, SOCS2, YJEFN3, APLP1, BARX1, TNS1, C2CD4C, NDOR1, ESPN, SUSD2, TSPAN33, PLCG2, SERPINB8, ZDHHC9, SFXN1, GPR160, FAT2, GLRX, RGL1, ANKFN1, SPAG4, ANKRD37, SOCS3, GOLGA8M, CDH16, CCL20, YEATS2, CAPN5, ZNF503, SOWAHA, AKR1C2, MADCAM1, CXCL3, CEP112, PLEK2, PCDH12, LRRC4B, METAP1D, RAB40C, PORCN, NEK9, C1QL4, WFIKKN1, PAG1, TRIM73, SERTAD4, IMP3, LRFN5, SCAMP5, TMEM178B, MIX23, SAXO2, ANKRD34A, UPK3B, TMEM255B, NGLY1, ARMH1, REG1A, AMIGO2, UBASH3B, ZNF467, SLC38A12, FRMD5, COL11A2, SEMA6C, SELENOP, PPP1R3C, ADAM33, PYGL, C1S, PCP2, SERPINI1, REEP2, VAV1, MAPK8IP2, FOXL2NB, FLNB, EIF4A1, TP53INP1, P4HA1, LEKR1, TMPPE, SCX, LRRC71, TLCD3B, ZNF704, SLC16A13, HES2, RAG1, MAP6D1, RAB8B, OPRL1, SH2D7, CFAP96, OLFML1, SYDE1, LRFN1, LMO4, GRAMD2A, MFAP3L, POLR2A, ELL2, SH2D3C, RASGRP2, PDK2, CPAMD8, NKX3-2, ADRA1B, PCED1B, CKMT2, TGFBR1, BACE1, YPEL3, ADRA2B, PLIN2, CLDN12, CHST7, RHOU, SYPL2, RHPN1, CHAD, TRIM17, PPP2R2B, HCAR2, C19orf38, PGK1, MAP1A, IGFL4, TMEM91, CNIH2, ASIC3, CCDC40, TBC1D23, RELB, DACT3, CCN1, DMBT1, FBLN2, DDIT4, HAPLN3, BNIPL, CYB5D2, TINAGL1, ZNF585B, TMEM165, SEMA3G, MYOM1, SLC1A3, LFNG, SLFNL1, DUSP5, FGB, MROH8, ADAM12, ARFGEF3, RIMS3, MAFA, VWA5B2, GPR34, METTL27, GPR153, SBK1, CFAP144, ACOXL, YPEL4, AK7, UNC5B, HSD17B1, FAM167B, SERPINE1, REM2, TCAF2, ZG16B, KRT17, AOX1, ATP1B2, PIWIL2, FBXO2, CLEC2D, ZNF540, PCDHB13, NXPH4, TBX2, PNISR, BAIAP3, ALPK3, FZD1, KCNMB4, ACSF2, IDNK, EPHX1, DOCK11, IL11RA, GPR155, CYP4F12, TPSG1, AVPI1, SLC2A4, AQP7, PAPLN, BGLAP, IL6, SLC12A5, TNFRSF11A, JAKMIP3, CCDC33, PROC, EDN2, CD47, PI3, CREB5, S100A1, RNF181, IL18, CDNF, ALDOA, CYP27C1, NGFR, HTRA1, LACTB, MAFK, FBXO43, PMFBP1, AZU1, PEX6, RIBC2, CEMIP, FAM177B, IZUMO4, SRRM3, EGLN3, CMYA5, GLI4, ITGA10, SMIM1, RBP3, CCDC92B, GPR55, TMT1A, NUDT6, LARGE2, TMCC2, KIF3C, LRRC70, IL33R, PCDHB12, AGT, FBXL3, CHRNB4, DENND6B, MAP2K1, AKAP12, AKR1E2, ZBED8, ADSL, TVP23C, DNM1, CPNE8, SHC2, GP1BA, COL4A4, CHD1L, FAM227A, DEPP1, LRRC32, NLGN2, SEMA3B, OBSL1, GCGR, PCDHB14, MINAR1, PIM2, LPL, TEC, PDE6C, TMEM38A, TMT1B, TMEM45A, HAP1, NEURL1B, FTH1, EEF1AKMT3, STC1, SOD2, P2RX1, PCYOX1L, PIERCE2, F3, CCDC146, ZNF786, PAK6, RGS20, MMRN2, CA12, ZCCHC24, SERTAD1, POFUT4, CHST2, DRP2, TSC22D2, MYL3, STKLD1, RAPGEFL1, TTC21A, ABCG1, CA11, DHFR, CLK3, DPF1, CSNK1E, TIGD5, SPTBN1, GBP2, RUNX1, IL3RA, HES7, SCTR, CALHM3, SRRM4, PFKFB3, RTCA, BRME1, STOX1, ABCG4, RTL10, MET, SAV1, B3GNT7, BBS12, TEX14, CDC42EP5, NTN4, SMPDL3A, SLC2A3, WNT6, CREB3L3, FOXO6, PIGZ, MSANTD3, SPDYE5, PPP1R3B, ANGPTL2, NAMPT, ZNF891, EFHD2, RHBDL3, ENTPD8, AKR1B10, IGLON5, GNA15, PPP1R15A, ITGA5, MAN1C1, ZFP62, CFAP44, SPNS2, REEP1, GLIS1, WDR97, HSPA2, FUT8, COL6A2, MMEL1, TRIM54, ABCB8, SYT15, RASA4, VAV3, CPA4, ATP13A3, ADM2, OVGP1, HSD17B6, CELF2, CP, PVRIG, GLCCI1, FRAT1, CRKL, ABCC2, PLD6, KCNJ11, HPCAL4, RBCK1, GLIPR2, TMEM121, CLDND1, HDAC3, SFXN3, UGCG, SH3BP2, RAB37, ARRB1, AOC2, TRAPPC9, JUN, SLC34A3, RGS9BP, CCNG2, TRPV3, IQGAP2, DMD, EFNA1, KRT16, CARD6, SCUBE3, IL17RD, SCARA3, C14orf132, TNFAIP3, DMPK, MKRN2OS, SYNPO, NAT16, CADM4, EBF4, LSMEM1, UCN, BNIP3, RAET1G, TGFB3, HPGD, GPR37, CASKIN1, ZNF488, DRC12, LRRC73, CELF5, KCNH2, EFCAB12, CYP2A6, EN1, CILP2, ENO2, ETNK2, BMF, DNAJC5G, VEZT, PPIL6, CTSS, PSMB10, SLC5A3, POU2F3, TERT, CTSA, FAM110C, PHOSPHO1, KRTAP5-1, LOX, KDM4B, DIRAS1, PDCD5, CCDC107, C5AR1, KREMEN1, ALX4, SERF1B, GALNT2, INPP5J, CHML, ANKRD18A, MT1X, G6PD, GNAT1, ANKZF1, GPRC5A, PPEF1, DUSP18, CAMK2N1, PIEZO2, SYTL2, TMEM59L, CEP19, SLC9A3, KLHL11, DDX47, GIPR, AZIN2, SOX18, RNF213, BEAN1, FRRS1, ENO1, DNTTIP1, QRICH2, VEGFA, STON1, CDCA2, SLC6A12, UAP1, PFKFB4, SULT4A1, ROPN1B, DCST2, AGBL2, KATNAL2, ABAT, ZDHHC11B, ID3, VIPR1, GDPD1, THBD, SEC61G, POTEF, NR1D1, PIP5KL1, ITGA2, MELTF, H1-2, AK4, NPTXR, SLC6A9, EPHA2, ZFP36, KBTBD11, DKK3, NPL, CORIN, MYMK, SYN3, TAFA3, WNT4, ZC3H12B, CYP1A1, CLCNKA, CIITA, CA9, PAQR8, NXPH3, MX2, CLDN9, PDLIM2, MYLK, CASTOR2, MCRIP1, MAMLD1, AMH, ALPK2, CHRM4, RRM2, PPP2R5B, ADAMTS5, S100A9, RNF223, CACNA2D3, SAMTOR, DENND2C, CHN2, STAG3, LMO7, SIPA1L2, IQCN, CTXN1, EYS, MLXIPL, ALDH3A1, NOXA1, ANO2, UNC5A, TNFRSF10D, TSPAN8, DDIT3, TMEM86A, FGA, LCN8, C1QTNF1, CDKN1A, MEN1, CHD5, SMS, AMIGO1, KDF1, ODAD3, ARHGEF25, C14orf180, CTSF, RGS11, HLF, KRT15, PHF7, TUBA8, LIN7A, PRKCG, ADORA1, IGSF10, UPP1, ELAVL3, DIO3, AIRE, LTBP2, INHBB, CGA, PLK2, KCNC3, PKM, UBE2C, MPZL3, KDM3A, SAMD14, ADAMTS13, TTC13, USP27X, GPR161, SORBS2, PSPN, ARHGAP4, NTN5, PSD3, MUC17, TMEM37, FGG, RND2, LRP4, VMAC, ANGPTL4

Column: mmc3.xlsx-Supplementary_Data_S1-Unnamed_11
Genes (1281): NLGN2, TNFAIP3, ABCG4, WNT4, TAF9B, TNS1, H2AC6, TEX14, FLCN, GLTPD2, PRAG1, BNIP3L, CDH3, HSD17B6, SERPINE1, PPEF1, CDNF, HSPA2, SLC26A9, CP, C2CD4C, CPED1, SYNC, PEAK3, ARMC12, AZIN2, MSANTD3, FOXL2, CORIN, UNC5A, GALNT5, LCN8, IL18, LIF, TPD52, HTRA1, C1QTNF1, ZNF37A, ATP13A3, ADRB2, CYB561A3, CA9, GRPEL1, WFIKKN1, CNTNAP3, SLC2A1, CCDC9B, TST, SEMA4B, PRSS8, MADCAM1, MAN1C1, EIF4E3, ENO2, F3, SLC36A1, SLC4A11, RASD1, UPP1, SCARA3, FAM167B, DNAJB13, USP53, SLC25A27, DLG2, CIB2, KLF17, TSPAN8, MC1R, TNFSF14, EYS, CTXN1, SEMA4A, SCN4A, TMSB10, S100A5, CILP2, FAM13A, FTL, GPR35, KCNH3, BEND6, NEURL1B, GPR37, ADAMTS10, MIX23, RASD2, CAPN5, BMF, VAV3, SORBS2, TLCD3B, VSIG10L, ALX4, TBX3, PBDC1, SLC6A9, NEK9, NRGN, EPHA2, IGFBP1, CPA4, FAM171B, SIPA1L2, BCAN, TSC22D2, MAP1A, AKR1C3, CHML, LOX, IER3, PNCK, TMEM37, SOCS3, HILPDA, CDH17, PSPN, C17orf67, KIFC2, SLC23A1, S100A3, KCNIP3, ADAMTS7, ALDOA, RAB20, TRIM17, CYP4V2, USP27X, ARLN, PDLIM2, ATP2A3, PVRIG, LPL, GADD45B, SERPINB8, ISG15, INHA, PGK1, CLEC2B, ARRB1, GJA3, HPCAL4, MRPL39, TMC8, NXPH4, SLC44A3, AMH, FGD6, PEX3, SEMA3G, CCL20, GLIPR2, SRRM4, TUFT1, GRAMD2A, FA2H, EFNA1, HLF, HEY1, DLX3, CENPC, GNA15, MTHFS, FRAT1, ERVV-2, SMPDL3A, EID2, ZDHHC11B, AQP1, DENND6B, PPP1R15A, EFHD2, KCNJ11, ITGA10, VPS9D1, REEP2, NOCT, ABCB8, ZNF514, SCUBE3, DAPK3, IZUMO4, RAB40C, UGCG, PAQR6, MIMS1, ATOH7, VGLL3, STX1B, RASA2, CYP26A1, CHST2, YPEL4, UCN, EBI3, ZNF358, TBC1D10C, SPSB2, ERFL, TMOD2, BRICD5, BPNT2, SCAMP5, CHRNB4, PCYOX1L, ABCC2, CKMT2, REEP1, S100A10, RAET1G, AIRE, SLC38A3, PLXNA2, ARID3A, PIGZ, BCDIN3D, DIRAS1, MYL3, CXCL2, HES2, RASSF4, GLCCI1, IL18R1, GRIN2C, MIF, IGFALS, LYG1, TTPA, ARVCF, KRT15, MYCL, SELENOP, LMO4, APLN, AMY2B, DMPK, RNF213, ARFGEF3, IL6, AGFG2, LRRC70, SCTR, POU6F1, YJEFN3, TRAPPC5, CASZ1, NALF1, SPTBN1, WNK2, RNF103-CHMP3, ARC, RASA4, SPMIP8, BIRC7, HCAR2, CADM1, CORO6, FLNB, CHRM4, CELF2, TMEM45A, INHBA, LRRC39, CCN1, YPEL3, CDC42EP5, TJP3, RGL1, DDIT3, KCTD9, NDOR1, PALM3, ST6GALNAC2, DIO3, PKP2, TEC, LFNG, NDRG1, FMNL3, SNPH, RASSF5, C5, ATP8A1, PTGS1, SLC1A3, RNF223, INSIG2, CHMP4C, HES7, PPIL6, ZNF488, C1orf52, GNB1L, EFHD1, NPAS1, LRFN5, TUBA8, DENND2C, NAT16, OPRL1, TCEAL3, KDF1, FGFBP1, TNN, UAP1, MAP6D1, FBLN2, UBE2V1, LAMTOR5, C19orf38, CHRD, LCNL1, PRKCG, CDCP1, CLDN9, CCN5, FN1, ZCCHC24, L3MBTL3, NLGN3, AOC3, SNX29, HEATR5A, TOM1, ARTN, GPR161, SH3BGRL2, NDRG2, EIF4A1, TGFBR1, IL1A, ACTR3C, FOXO6, CMYA5, CYP27C1, LRRC8C, GLRX, CFAP44, SLFNL1, CHAD, CLDN12, KRTAP5-1, CCNG2, RSRP1, ABCB6, SOCS2, MT1X, CACNA1F, ACAP3, ARRDC3, SPINK1, SMS, RTN2, CNPY4, PIM2, LRRC7, MYLK, PCDH9, IQCN, CYS1, MATN2, PKM, JUNB, PRRT2, MAPK13, STKLD1, ADM2, DNAI1, SLC12A5, CCT6B, RHPN1, FAAH, GPR162, FGA, SPNS2, BNIPL, IL7R, GPRC5A, RTL10, AKAP12, PSMB10, DUSP1, DEPP1, YEATS2, VWA5B2, GLP2R, IL32, VAV1, KLK1, ERFE, STC1, NCF2, SFXN3, CFAP157, SRRM3, NECAB2, CTSA, ELAVL3, METTL27, BZW1, PJVK, ZMYND8, CELSR2, VDAC2, ZNF585B, CLK3, TXNDC17, GALNT2, CNGB1, ALPK3, MBIP, NYAP1, IGFN1, ST6GAL1, SYNPO, PCED1B, RGS11, HERC3, NPHS1, ACOXL, LRRC32, ATP6V1B2, GAL3ST4, MMP11, UBA6, TLCD2, B3GALT9, ALDOC, TCAF2, SEMA6C, ASPNAT, SH2D3C, LUZP2, ADSL, DOCK11, CCDC107, CA11, IL2RG, CCL2, LGI4, DACT3, LDHA, PCDHB14, SYNGR1, IFT27, DUSP6, NACAD, RND3, ZNF497, ABCG1, TNFRSF11A, KBTBD11, NAMPT, KRT16, SYN3, MET, NTN3, USH1G, WDR31, CSRP2, ONECUT3, AZI2, CYP2A6, CCDC92B, ADAMTSL5, ANGPTL2, ZNF891, PCDHB12, MKRN2OS, C7orf57, RIMS3, RBP3, BHLHA15, RELB, ZFHX4, MPV17L2, METAP1D, ADAMTS5, LMO7, SLC6A8, TRIT1, LIN7A, DEPTOR, CACNA2D2, HCAR3, MMRN2, CXCR4, HEATR4, PLK2, GYG2, AKR1B10, FBXO43, LTBP2, IL1RAP, AKAP5, BAMBI, PTCH2, EEF1AKMT3, SESN3, DZANK1, UPK3B, C14orf180, TNS2, SLC38A12, CD99L2, N4BP2, CFAP96, ATP8B2, EBF4, MAFA, ANGPTL4, CALHM3, CNOT8, BRME1, ADAM33, BIK, TMEM86A, GRB10, SLC16A13, ZC3H12B, TMEM121, MEOX1, STRC, SPRY3, KIF3C, PFKFB4, QPRT, TINCR, KCNMB4, ENPP1, PPFIA4, VIPR1, PIK3R3, ZEB2, BAIAP3, MLKL, GPR155, SH2D7, GPR153, CROCC2, CDH16, GP1BA, ZNF467, LZTS3, PPP1R3B, HAP1, SLC34A3, TP53INP1, STK17A, TMC4, DUSP18, PIERCE2, SERTAD4, RAB37, SERPINB4, TIMP3, PIM1, SERPINB3, DUS3L, RASGRP2, PLAUR, LSMEM1, PSD3, PPP2R2B, GPR146, ZNF395, HAPLN2, ABCC4, MPZL2, TMEM165, TPI1, ODC1, SPAG4, AKR1E2, NATD1, KAT14, CACNG4, COL11A2, CA12, HOGA1, RNF39, RIOK3, GVQW3, MT1F, LDB3, INPP5J, OGA, DDX47, RAG1, GALNT10, GPR160, OSBPL6, DLX4, LACTB, RBCK1, GPI, PITRM1, ULBP1, NPTXR, PLD6, KATNAL2, CELF5, LOC124904542, SHB, P4HA2, PCP2, CETP, DNAH1, CGA, PDK1, MROH8, TBC1D23, CD47, PPP1R3F, SYT15B, ETNK2, B3GNT7, GBP2, ARSI, PPFIBP1, MRAS, PNPLA7, ZNF540, DNM3, YBX2, MUC16, CASD1, NECTIN1, QSOX1, PCDHGA12, GNG7, UBASH3B, ETS2, RINT1, RABL2A, BTBD19, MFAP3L, AOC2, LRRC71, VPS37D, DISP1, DMD, PPIC, IGSF10, NTN4, WFDC3, ZNF786, MT2A, TM4SF1, HMGN2, PTPN2, ZNF511, PLS3, CXCL3, DUSP5, ADGRG5, TP53I11, AK1, CASTOR2, MINAR1, EFR3B, MEN1, RARRES2, CNFN, FRMD5, CEMIP, SULT2B1, DPYSL4, CCDC40, GIPR, ID3, LOC400499, GPR4, AJAP1, MAPK8IP1, FEM1C, FABP3, ALDH1A2, CACNA1C, CIITA, APLP1, CSNK1E, SYTL2, ANXA10, KCNH5, PPP2R5B, STOX1, MYCBPAP, SH3BP2, TMPRSS6, DCST2, PRDM12, CLCNKA, FAT2, CEP19, CACNA1G, FTCD, PKP3, RPA4, ARL5B, ANGPTL3, ERO1A, OLFML2A, TGFB3, S100A9, IGFBP3, CDCA2, RASGEF1C, ABHD17C, WNT11, DIPK2A, IDNK, COXFA4L2, RNF181, RAB11FIP4, C20orf204, COMP, DKK3, UBE2C, TMPPE, H2BC5, SMIM1, PLEK2, ACRBP, MCRIP1, IGSF9B, TMEM59L, TMEM255B, C5AR1, CEACAM19, IL17RD, ELL2, ANKZF1, CREB3L3, FGG, CAMK2A, ADORA1, ISYNA1, AP4S1, NPM2, ITGA7, SLC25A35, ADAM12, C1S, DNAAF3, UNC5B, NUDT6, EXOC3L4, NGLY1, ODAD3, RND2, LRRC45, TIGD5, WNT6, ESPN, PELI3, AMIGO1, SHC2, ARG2, TECPR2, EDN2, SLC5A3, TMT1A, KLF10, FBXO17, XDH, RNF224, KIAA0513, HPGD, MX2, FRRS1, IL1R1, ADPRHL1, CCDC85B, REM2, SPTLC3, NOG, GRAMD4, PROC, LRFN1, PDK3, RGS9BP, SSC5D, REEP6, AMPD3, DNAJC5G, RIBC2, CARF, SACK1A, AK4, RNF32, SPRY1, FAM110C, CSDC2, SLC12A2, CHN2, FBXL3, CYB5D2, IL11RA, FAM222A, ARHGAP8, ZDHHC11, FAR2, GLIS1, POU2F3, CALML6, TBX2, PLA2G4D, TMPRSS3, MLXIPL, DGKQ, BMP6, INHBB, EN1, ALDH3A1, FUT8, RORA, MDGA1, SAXO2, ATP1B2, TRIM73, DNM1, QRICH2, ZDHHC9, IMP3, GNRHR, BEAN1, TMEM151A, IPO13, TAFA3, MBOAT2, AP3B2, FOXL2NB, PGF, TTC13, SCUBE1, BBS12, HCN3, IL33R, RUNX1, CCDC146, ACKR4, RNF183, COL6A2, CAPS, THBD, MYMK, SEC61G, COX6B2, GDPD1, MAFK, RNF144A, KDM3A, TRPV3, UBC, CREB5, TINAGL1, FOSL1, KRT17, OVGP1, RGS20, ANKRD18A, TMEM91, GLI4, PCDHB11, MEIS3, PLCD4, PROCA1, EFCAB12, VMAC, PAG1, AK7, RASAL1, IGLON5, SNX33, OBSL1, LEKR1, PLIN2, REG1A, CFAP144, POLE4, CHRNA4, MTUS2, CRB2, PLOD2, ABAT, CD177, ATOH8, DRC12, LYPD5, SUSD2, WDR45B, SLC1A4, TCEANC, PAIP2B, EGLN3, TMEM38A, BGLAP, SLC25A36, SCG5, TAGLN, MAMLD1, PDE6C, CARNS1, ANKFN1, ERRFI1, PCNX2, AKR1C2, TMCC2, HSD17B1, PAXBP1, HSPA12B, MYLK4, SEMA3D, FZD1, FOXN4, FTH1, ACER2, SLC9A3, LEMD1, PLPPR3, TUBA1A, KLHL11, MAGIX, MELTF, CEP112, BACE1, ODAD1, RIPOR3, CFAP74, MEGF9, GNAO1, GSDMB, C1QL4, VEGFA, AZU1, SLC37A2, SMYD2, SLC2A4, ZNF132, AVPI1, ADRA2B, TREM1, ARMH1, MAP2K1, EN2, KLHL31, CELF4, ANXA2, ARHGEF25, SEMA3B, TMT1B, PIAS2, CRABP2, H1-2, POFUT4, GPR173, HYKK, RELL2, S100A1, CREB3L1, MUC17, SERPINI1, DDIT4, FOXN1, SLC2A3, AP3S1, CEP135, ADRA1B, SYT15, BHLHE40, SLC25A4, GLIPR1, ADHFE1, SAMTOR, MAP7D2, SIRPB1, GPR137C, C21orf58, PHF7, ITGB2, CHST7, TGM2, LNPK, ASIC3, CHST6, ANKRD37, NEURL3, CPAMD8, GSTA4, PI3, ASAP3, SEMA6D, DCST1, GPR34, ASRGL1, ACSF2, POTEI, PDK2, NR1D1, NOXA1, OMG, SLC33A2, SFXN1, SERF1B, PIP5KL1, PLCG2, CTSS, POU3F2, LGALS1, SCX, MXD1, CNIH2, DPF1, BNIP3, OLFML1, PLXDC1, CDKN1A, RHOU, NPL, TPSG1, PTPRN, CCDC136, CACNA2D3, TSPAN33, KDM4B, PIEZO2, PPP1R3C, DISP3, PTTG1IP, RAB8B, PAPLN, P2RX1, DNTTIP1, CEBPA, KCNC3, C14orf132, COL4A4, NKX3-2, MORN3, NRG4, BICDL1, CFAP57, EGR1, KCNK7, SLX9, RPS6KL1, ARHGAP4, SAV1, KLRG2, ALPI, POTEF, ZNF503, ZBED8, STC2, ZNF862, CADM4, DRP2, AGT, G6PD, RAPGEFL1, PEX6, LOC102724560, FAM177B, HK2, ZNF704, IGFL4, PLPP6, RTCA, CT45A10, VLDLR, ZFP62, INKA2, SBK1, P4HA1, CLEC2D, HDAC3, ANXA3, KHK, MYORG, SLC6A12, DDX41, ZNF32, BARX1, SH3GL1, KCNH2, LRRC4B, TMEM221, DOCK4, RABL2B, SLC25A41, TMEM158, RHOB, FUT2, STON1, CXCL8, SLC16A6, PLEKHB1, AOX1, GCGR, MPZL3, JAKMIP3, LMAN1, C11orf71, ROPN1B, SYPL2, ZBTB43, RELT, PAQR8, CYP1A1, PFKFB3, CRKL, MRPS6, PIWIL2, HAS3, KLF15, CAMK2N1, PMFBP1, ATP1A3, MAPK8IP2, RBM3, ITGA5, C1GALT1, ADCY5, PCDH1, CPNE8, FAM227A, SPDYE5, CIB1, LRRC73, ASPG, KREMEN1, CYP4F12, KRCC1, MMEL1, TM4SF4, ENTPD8, NGFR, TLN2, RALGPS1, UCHL3, AGBL2, TERT, CLDND1, POLR2A, TVP23A, MED10, SAMD14, TTC21A, IQGAP2, AMIGO2, NBEA, ZNF594, PDCD5, EPHX1, WNT2B, CCNL1, PINK1, SOWAHA, POU3F1, FAM162A, SLC4A3, PLA2R1, TRAPPC9, TP53, ANO2, GNAT1, FBXO2, IL3RA, GRK7, NMRK1, LRRC56, ISG20, MMP28, NTN5, PPDPFL, IL6R, CYP27B1, HAPLN3, WDR97, CCDC33, SULT4A1, ITGA2, STAG3, ADM, PRELP, BTN2A2, MCL1, CHD5, PHOSPHO1, EDA, VEZT, SERTAD1, FBLN5, PCDHB13, LARGE2, IL1B, MYH14, ALOX12B, ZNF296, SCNN1D, CBS, TMEM178B, AQP7, PRSS53, PCDH12, CRYGS, GPR55, TNXB, SRCIN1, TNFRSF10D, ITPR1, SMTN, GBE1, PNISR, BIN3, PARD3B, GAD1, SLC75A1, C13orf46, SERPINA1, TRMT9B, PORCN, JUN, RARA, EPN3, CTSF, RNF157, ZG16B, MT1E, SAXO4, CYSRT1, FBXO27, PALMD, TVP23C, OTUD7A, FOS, CARMIL3, TIMP4, NXPH3, SLC2A6, ZFP36, NOD2, MNMIP1, SYDE1, ADAMTS13, MXI1, CHD1L, LRP4, TPD52L2, RBPJ, HID1, LOXL2, FRY, CSRNP1, COL8A2, ANLN, DMBT1, ATP2A1, ALPK2, GRK4, SLC2A5, ANKRD34A, PYGL, RHBDL3, SOX18, CFAP54, TRIM54, PRELID2, PTH1R, CARD6, CCDC92, MYOM1, IL17REL, ADAM11, CASKIN1, FGB, TMC5, SLC26A2, ZFP41, PPIF

Column: mmc4.xlsx-OA_vs_DMSO显著性差异分析-Supplementary_Data_S2_The_differentially_expressed_proteins_in_U87_cell_line_after_PPF_treatment
Genes (489): COX7C, ENTPD5, GOT1, HNRNPA1, EEF1G, YIPF4, DCTN1, DPY19L4, TP53I11, CHORDC1, NUDT19, RUVBL2, SLC9A1, ARHGEF5, CCT2, COLEC12, ERBIN, TSLIG1, TLN2, BAIAP2L1, ALDH2, USP25, SH3BP4, ZPR1, AIMP1, USP24, ITIH4, SF3B3, DNAJB11, CACNB2, CAD, MYH14, SEC61B, CASP1, ATP1B1, TMCO4, ARPC1A, TMEM119, AK3, HADH, TF, RRAGC, SLC16A1, PLS1, ARMC1, SMOC2, FUBP1, DGLUCY, PARP14, ATP5PF, PACSIN3, NDUFV2, C1QC, SIPA1, RPL27, CCDC12, KRT18, TMC4, PRKCD, NUP214, PYCR3, XRN2, SRSF2, ACADVL, ADAMTSL4, NDUFS8, CDC42BPB, NBN, MPDU1, ATP5F1C, CNN3, PDCD4, FGFBP1, HADHB, WDR13, TPRG1L, NFS1, SPTBN1, NHLRC2, TXNL4A, IMPDH2, ANPEP, COL6A6, LIMD1, COMT, CNOT2, TFDP1, YWHAZ, PPCS, GTF2I, DAZAP1, GTF3C3, RBM27, ABHD6, RELA, NUCB2, SPAG7, NAPRT, CSTB, ACP1, RASA4, ELAC2, CS, NMRAL1, COL6A5, RAN, BLTP3A, DDX54, ERLIN2, MYO1A, GSTO1, MCU, CTSS, STIM1, FTH1, MCM7, UCK2, HP, PLET1, AP1S1, ATP5F1A, PLEKHA7, CST6, ZFAND3, HNRNPH1, PGM1, MIER1, TBCEL, DYNC1H1, ALKBH5, RAB21, XRN1, GSTA4, RBP2, PRXL2A, STRIP1, FABP2, L2HGDH, IL6ST, HERPUD1, HEXA, TOR1AIP2, TRIP11, EFR3A, CTNNAL1, POLR2F, EIF3L, SCP2, SCN7A, ITPR1, MFAP2, SYTL3, RAPGEF2, U2SURP, NQO2, EPHX2, RPS5, TMEM62, ALDH9A1, VAMP3, RPS25, UQCRC2, FKBP3, IDH2, LDLR, RAE1, NPM1, EGFR, VIL1, BAZ1B, FGA, DNAJA4, POLR1B, RAB35, PFDN5, NDUFA8, UBE2Z, QDPR, DOP1B, VRK3, CAP2, SLFN5, ZFAND6, CHCHD3, ERLIN1, ODR4, CRNKL1, TIMM44, DCUN1D5, H2AX, MORF4L2, IFITM3, EPDR1, MYO9B, EPCAM, ACAT1, MMUT, AASDHPPT, KPNA3, PSMC3, SMAP2, PBK, PTBP1, SYNJ2, NT5C2, UBXN1, MYEF2, RTF1, CISD1, RAB8A, GTF2A1, ADIPOQ, SERPINB5, KRT19, ZBTB44, NOL9, NDUFA12, TMED3, ZG16, BTF3, ARCN1, PDHB, STX16, RBM28, SNW1, THNSL1, PRPH, IKZF3, MTX1, EXOC8, UTP15, DPP9, GTF2F2, MRPL21, SON, SOD3, PARD3, KLK1, ABHD16A, NDUFS2, TSFM, CSNK1A1, DAPK3, PSMD6, NTAN1, TIMP2, ARPC1B, SMAD4, MRPS7, DNAJB1, CYBA, SKIC3, COX5B, SNRPB, EIF3I, CORO1C, SLC38A1, TIAL1, SDF4, POLDIP3, PATJ, WIPF1, WDR36, KRT8, TMEM205, CALM2, FER1L6, YY1, TMEM33, NUDCD3, YWHAQ, SIRT5, GREM2, RPL7A, OGA, AP2S1, MOSPD2, SEPTIN4, SKP1, MLYCD, CPOX, CYB5A, AKT1S1, RBP4, GATM, EXOSC6, PLGRKT, PRDX3, CCDC167, SOD2, PTPN9, RPL11, RBM12, CDH2, ATP5IF1, SLC9A2, CDX2, NCLN, MAST4, MAP4, IRF6, GHITM, RPL37A, SOWAHC, LRRC41, PAICS, GIT2, EIF5A, ISYNA1, SUN2, KPNA6, OCIAD1, UBAP2, KNG1, SSRP1, HDLBP, COL4A6, CANT1, LAMA2, PTDSS1, ATP5ME, ACADS, NMD3, ARHGAP35, GNA13, COPS4, CD44, RNGTT, CPNE3, TRPM1, AAAS, HADHA, PREB, HCFC1, GSTM5, STOM, RBM17, POGLUT3, PPP1R16A, EMG1, EIF4A1, CEP131, GTF3C5, DBNL, RAB27B, KARS1, PSAP, APOOL, NDUFS3, LRRFIP2, MSH6, IMMT, ZFAND5, TRPM4, NEFL, TRMT112, TUBB4A, NDUFV3, BRIX1, NUCB1, HELZ2, UBA5, SYMPK, CD47, SNUPN, METTL2A, PLPBP, RPL14, BCAP31, NDUFV1, PLA2G15, LAMB1, CISD2, BUB3, RPL5, IL33, FSD1L, MTHFD1L, YBX1, RARS1, ACAA2, PRCP, PAFAH1B1, HIP1R, CPT1A, RPS7, PPID, PLVAP, SMC4, CNPY2, CTSD, NOS1, NHERF1, KRT20, ADGRD1, ATP5F1D, GRB7, RPL7, ACP5, UBAC2, P2RX4, MIA2, ARHGEF18, SND1, TERF2IP, PAPOLA, EIF2S3, CTNNA1, PPP3CB, UQCRH, GALNT5, PPM1G, CFH, GUCA2A, IGFBP5, CPT2, BCL2L14, KRT10, COL5A2, MSRB2, ACSS1, CDH19, PQBP1, COX6B1, ARFGEF1, SULT2A1, ARMC6, WDR33, L1CAM, RCC2, NRF1, DUOX2, RRS1, SUCLA2, WDR1, ATP8B1, ADH5, NOLC1, MAPK13, LETM1, ALDH3A2, KYAT3, DYNLRB1, BUD31, MRPL4, DNAH9, SUMO4, WNK1, GABPA, SOS1, CPSF1, CR1L, GIMAP8, IDH1, BET1L, SLC3A2, PHGDH, AAMDC, C3, CLTB, RUNDC1, ME1, ESF1, ACTR1B, TULP3, LGI4, KRT2, DPYSL5, IFRD1, ACOT9, PABPC1, HSD17B10, PIGR, ENO3, MAP2K2, NUFIP2, DDX21, CRELD1, USP39, MON2, U2AF2, MYO1D, RRBP1, CEP192, WDR46, CHAMP1, OSBPL6, KDM1A, YWHAE

Column: mmc4.xlsx-OA_vs_DMSO显著性差异分析-Unnamed_2
Genes (492): MAP2K2, CS, RAB8A, KRT18, FUBP1, COL6A5, XRN2, VAMP3, DOP1B, FGA, WDR36, UQCRC2, HNRNPA1, MFAP2, ATP5F1D, NDUFS2, IL33, RPS5, TRIP11, PABPC1, ADAMTSL4, H2AX, PLA2G15, CD47, IFRD1, GUCA2A, ALDH3A2, RNGTT, UBE2Z, YY1, SMAD4, FSD1L, GIT2, XRN1, UBAP2, ARHGAP35, HERPUD1, MT-ND3, LGI4, NOL9, ELAC2, USP25, L1CAM, KNG1, ACP5, CPSF1, MYO9B, PRDX3, SUCLA2, ARFGEF1, SEC61B, RPS7, FABP2, ATP8B1, GSTM5, RRBP1, SKIC3, CRNKL1, TRPM4, SSRP1, DDX54, CALM2, NUDCD3, UBXN1, IDH2, NUP214, COL4A6, ACOT9, RBM28, CSNK1A1, CHORDC1, NRF1, LRRFIP2, NUFIP2, TMED3, IL6ST, CDC42BPB, NDUFS3, ATP1B1, RPL11, TMC4, RPL14, SOWAHC, WNK1, GREM2, ARCN1, UCK2, RPS25, GNA13, AP1S1, PLEKHA7, SYNJ2, KRT10, MORF4L2, TFDP1, RAB21, MYH14, TUBB4A, NPM1, RELA, ATP5F1A, BUB3, CPT2, ARPC1B, PRXL2A, BUD31, PREB, WDR46, PDHB, NCLN, CAD, CST6, COPS4, AAAS, CTNNA1, LDLR, SIPA1, CCDC12, MRPS7, PIGR, RPL7A, COX6B1, COMT, BTF3, KRT19, CR1L, FTH1, RAB35, RASA4, RAE1, CDH19, TERF2IP, PPM1G, ABHD6, DNAJB11, COX5B, NOLC1, PAPOLA, MCM7, TRMT112, CDH2, GHITM, TMEM33, RRS1, HSD17B10, HCFC1, GTF3C3, GATM, YBX1, COLEC12, ACADS, SYMPK, MAP4, DCTN1, BLTP3A, TOR1AIP2, MYEF2, RAB27B, NDUFA8, RPL37A, PBK, UTP15, TF, ADH5, ANPEP, CCDC167, SLFN5, PFDN5, MIER1, SND1, EIF3I, PARP14, DPP9, QDPR, DAZAP1, NUCB1, GALNT5, SF3B3, SKP1, ZFAND3, COX7C, C1QC, CD44, SOS1, DYNC1H1, YWHAZ, ARHGEF18, EGFR, TLN2, ARPC1A, MSH6, TPRG1L, LRRC41, ITPR1, EPCAM, COL5A2, PACSIN3, TMEM62, CEP131, NDUFS8, PPP1R16A, ACSS1, PYCR3, PRCP, PSMC3, ATP5PF, SMAP2, NHLRC2, ATP5IF1, RBM17, EPHX2, SOD3, ABHD16A, WIPF1, POLDIP3, PRPH, AK3, LAMB1, RARS1, POGLUT3, ADGRD1, L2HGDH, DNAH9, DNAJA4, CSTB, AIMP1, RAPGEF2, CTSD, POLR1B, TBCEL, SRSF2, PPCS, DGLUCY, YIPF4, ITIH4, ATP5ME, OCIAD1, TMCO4, PTBP1, CYBA, EIF3L, VIL1, SNUPN, ZFAND5, LIMD1, BET1L, MT-CO2, ZPR1, THNSL1, IDH1, ERLIN2, SLC16A1, GSTA4, RUNDC1, KRT2, NDUFV3, SNW1, IMMT, ARHGEF5, EFR3A, CTSS, MOSPD2, PLVAP, PTPN9, DYNLRB1, NMD3, MON2, USP24, PSMD6, MIA2, PTDSS1, CNN3, NQO2, KRT20, TIMP2, PLPBP, HNRNPH1, BCAP31, RUVBL2, SMOC2, CISD1, CPOX, SCN7A, LETM1, ACP1, SLC9A2, NHERF1, YWHAE, UBAC2, KPNA6, TRPM1, WDR1, AP2S1, PARD3, MTX1, HADH, DAPK3, NBN, HDLBP, APOOL, DCUN1D5, MTHFD1L, U2AF2, CDX2, DNAJB1, TSLIG1, ZFAND6, NUCB2, PHGDH, TP53I11, HADHA, EIF5A, SON, MRPL4, GABPA, KRT8, IMPDH2, BCL2L14, ADIPOQ, EEF1G, NUDT19, SYTL3, COL6A6, EPDR1, ACADVL, RRAGC, STOM, BAZ1B, CLTB, MCU, RBP2, GIMAP8, U2SURP, WDR13, HEXA, SUN2, SOD2, CPT1A, ERBIN, MT-ATP8, SCP2, RBM27, SULT2A1, GTF2I, ARMC1, TXNL4A, MRPL21, RCC2, STX16, SLC38A1, CAP2, PLGRKT, RPL27, TMEM119, CFH, SPAG7, CISD2, CNOT2, HIP1R, TIMM44, PLS1, MAPK13, IGFBP5, ISYNA1, NTAN1, SIRT5, MLYCD, IKZF3, HADHB, C3, NPEPL1, PQBP1, ACAA2, ACTR1B, NT5C2, PGM1, KDM1A, TULP3, CYB5A, PAICS, IFITM3, POLR2F, SLC3A2, USP39, PAFAH1B1, UBA5, CNPY2, MSRB2, DBNL, KLK1, PSAP, CORO1C, TIAL1, SUMO4, SNRPB, MPDU1, NDUFV2, RPL7, AKT1S1, ME1, ERLIN1, HP, EIF4A1, ZBTB44, KYAT3, GOT1, STRIP1, SH3BP4, SERPINB5, CACNB2, WDR33, FER1L6, ATP5F1C, RAN, CHCHD3, SPTBN1, EXOSC6, SLC9A1, MYO1A, GRB7, KARS1, EMG1, AASDHPPT, DDX21, KPNA3, ACAT1, MYO1D, LAMA2, RBM12, ARMC6, MAST4, RPL5, ZG16, SMC4, ENTPD5, NMRAL1, BRIX1, EXOC8, EIF2S3, TMEM205, CRELD1, PRKCD, DPY19L4, STIM1, P2RX4, GTF2F2, NDUFA12, ALDH2, DPYSL5, ENO3, GSTO1, CANT1, RBP4, AAMDC, CPNE3, HELZ2, PPP3CB, MMUT, GTF3C5, PDCD4, OGA, IRF6, VRK3, ODR4, NOS1, FGFBP1, NEFL, ALDH9A1, GTF2A1, UQCRH, CASP1, SEPTIN4, PATJ, CHAMP1, CTNNAL1, NDUFV1, CCT2, SDF4, ESF1, FKBP3, NAPRT, PPID, NFS1, YWHAQ, RTF1, DUOX2, PLET1, CEP192, OSBPL6, TSFM, ALKBH5, BAIAP2L1
